Gene lists read by software from the paper's tables and supplementary files (Rummagene). Names were converted to human gene symbols, whatever the organism studied; row order is not kept.

Genes (24): ABCC6, ACVRL1, ADA2, APP, CBS, CCM2, COL3A1, COL4A1, COL4A2, COLGALT1, CST3, CTSA, ENG, FBN1, GLA, HBB, HTRA1, ITM2B, KRIT1, NF1, NOTCH3, PDCD10, RNF213, TREX1
Column: jos-2024-03188.nxml-Table_1-Gene; jos-2024-03188.nxml-Table_2-Gene

Genes (11): ABCC6, ACVRL1, ADA2, COL3A1, COL4A2, COLGALT1, ENG, FBN1, GLA, HBB, HTRA1
Column: jos-2024-03188-Supplementary-Table-1.pdf-1-ABCC6

Genes (5): KRIT1, NF1, NOTCH3, RNF213, TREX1
Column: jos-2024-03188-Supplementary-Table-1.pdf-3-Gene

Paper: PMC11834357
